Gene lists read by software from the paper's tables and supplementary files (Rummagene). Names were converted to human gene symbols, whatever the organism studied; row order is not kept.

Genes (13): RPS21, RPS24, RPS5, RPS25, RPS18, PSMD1, RPS20, RPS15, RPS19, RPS13, RPS23, RPS16, RPS17
Column: 42269_2023_980_MOESM2_ESM.docx-0-Search
Caption: The search strategy developed for each database is provided in Additional file **2**  Additional file 2. Search strategy

Paper: PMC9890431
